Paper: PMC9886283 (part 211 of 238)
Gene lists read by software from the paper's tables and supplementary files (Rummagene). Names were converted to human gene symbols, whatever the organism studied; row order is not kept.

Column: Table1.XLSX-target_module_dn_symbol-Unnamed_174
Caption: Click here for additional data file
Genes (2495): AAK1 AARS1 AARSD1 AATF ABCA3 ABCA7 ABCB1 ABCC10 ABCC4 ABCC8 ABCD1 ABCD2 ABCD4 ABCE1 ABCF1 ABHD10 ABHD14A ACACA ACADVL ACBD4 ACD ACKR3 ACKR4 ACLY ACO1 ACOT8 ACOX1 ACOX3 ACSL1 ACSL3 ACSM5 ACTB ACTG2 ACTL6B ACTN1 ACTR3 ACTR6 ACTR8 ACVR1 ACVR1B ACVRL1 ACYP1 ADA ADAM11 ADAM17 ADAM22 ADAMTS5 ADAMTSL2 ADAMTSL4 ADAP2 ADCK2 ADCY2 ADCY3 ADCY6 ADCY7 ADD1 ADD2 ADGRA2 ADGRE2 ADGRL1 ADH1B ADH5 ADI1 ADISSP ADO ADORA3 ADRA2C ADTRP AFDN AFF1 AFG3L2 AGAP1 AGBL2 AGBL5 AGFG2 AGO4 AGPAT1 AGPAT4 AGPS AIF1 AJAP1 AK1 AK2 AK4 AK5 AKAP17A AKAP3 ALDH1A2 ALDH1B1 ALDH3A1 ALDH9A1 ALDOA ALG3 ALG8 ALOX12 ALOX5 ALOXE3 ALPK3 AMD1 ANAPC10 ANAPC5 ANK1 ANKMY1 ANKRD11 ANKRD2 ANKRD26 ANKRD27 ANKRD36 ANKZF1 ANO2 ANP32A ANP32E ANXA1 ANXA2 ANXA4 ANXA5 ANXA6 ANXA9 AOAH AOC2 AP1AR AP1G1 AP4E1 APBB1IP APBB3 APC2 APEX1 APMAP APOBEC3G APOL2 APOO APP APPBP2 APTX AQP4 AREG AREL1 ARF1 ARFGAP2 ARHGAP1 ARHGAP11A ARHGAP12 ARHGAP19 ARHGAP35 ARHGDIA ARID1A ARIH2 ARL1 ARL14 ARL15 ARL2 ARL5A ARL6IP1 ARL6IP5 ARMCX3 ARMCX4 ARMCX6 ARMH3 ARNT2 ARPC3 ARPC4 ARSA ART3 ASAH1 ASAP2 ASB13 ASB8 ASB9 ASIC3 ASL ASMTL ASNSD1 ASPH ASPHD1 ASPM ASPSCR1 ASTN1 ATF1 ATF2 ATF7IP2 ATG13 ATIC ATMIN ATOSB ATOX1 ATP13A2 ATP2C2 ATP5F1C ATP5MC1 ATP5MC3 ATP5MJ ATP6AP2 ATP6V0D1 ATP6V0E2 ATP6V1B2 ATP6V1D ATP6V1G1 AURKAIP1 AVEN AVPR1A AZIN1 B3GALT4 B3GAT1 B4GALT2 B4GAT1 BAG3 BAG4 BAIAP3 BANF1 BASP1 BAZ1A BBOF1 BBS9 BCAN BCAP31 BCL11A BCL11B BCL2L13 BCL2L2 BCL6 BCL7B BCL9 BCLAF1 BCS1L BDH1 BECN1 BET1 BHMT2 BICC1 BIRC5 BLMH BLVRA BMI1 BMP1 BMP5 BNC1 BNIP3 BNIP3L BORA BRCA1 BRD3 BRINP1 BRMS1 BRSK2 BRWD1 BSN BST2 BTBD1 BTBD2 BTG3 BTN3A2 BUB1 BUB1B BUB3 C14orf93 C1GALT1 C1GALT1C1 C1QBP C2CD2L C2CD5 C2orf72 C3orf18 C6 C8orf33 CA14 CA5B CA8 CACFD1 CACNA1C CACNA1D CACNA1H CACNA1I CACNA2D2 CACNG4 CACYBP CADM3 CALCRL CALU CALY CAMK1G CAMSAP1 CANT1 CAPG CAPNS1 CARD10 CARS1 CASP1 CASP5 CASP7 CASQ1 CAST CAV1 CBLC CBX5 CCDC102B CCDC121 CCDC177 CCDC181 CCDC57 CCDC59 CCDC81 CCDC92 CCHCR1 CCKBR CCL11 CCN1 CCN4 CCNB2 CCND1 CCND3 CCNE2 CCNF CCNG1 CCNG2 CCNH CCNJL CCNL2 CCP110 CCPG1 CCR1 CCR4 CCS CCSER2 CCT2 CCT3 CCT4 CCT5 CCT7 CCT8 CD151 CD209 CD27 CD44 CD47 CD55 CD79B CD81 CD84 CD9 CDA CDADC1 CDC123 CDC14A CDC20 CDC23 CDC25A CDC25B CDC25C CDC42 CDC42BPA CDC42EP2 CDC42EP4 CDC45 CDC6 CDCA3 CDCA4 CDCA8 CDH6 CDH9 CDK1 CDK10 CDK11A CDK12 CDK18 CDK19 CDK20 CDK3 CDK7 CDKN1A CDKN1C CDKN3 CDS2 CDV3 CDYL CELF1 CELF2 CELF3 CEMIP2 CENPA CENPF CENPI CEP170 CEP250 CEP295 CEP43 CEP55 CEP83 CES2 CETN3 CFAP20 CFAP45 CFDP1 CFP CGREF1 CHAC1 CHAF1B CHD5 CHD8 CHD9 CHERP CHFR CHKA CHKB CHM CHMP1B CHPF2 CHRNA10 CIAO3 CIAPIN1 CIRBP CIRSR CIT CITED1 CKAP5 CKMT2 CKS1B CKS2 CLASRP CLCA4 CLDN18 CLEC1A CLIC1 CLIC2 CLIC4 CLINT1 CLIP4 CLMN CLOCK CLPP CLSTN1 CLTB CLTCL1 CLUH CNGA1 CNIH1 CNKSR2 CNN2 CNNM2 CNNM4 CNOT8 CNP CNPY2 CNR2 CNTLN CNTN1 CNTN2 COASY COG2 COG4 COL4A3 COL4A5 COL5A1 COL5A3 COL8A2 COLGALT1 COMMD10 COMMD4 COMMD8 COPS6 COPS7B COPZ1 CORO1B CORO1C COTL1 COX10 COX17 COX4I1 COX5B COX7A2 COX7A2L COX7B COX8A CPD CPLANE1 CPQ CRABP2 CRCT1 CREG1 CRELD1 CRH CRHR1 CRISP2 CRK CRLF1 CRMP1 CROCC CROT CRTAP CRY1 CRYBG2 CSE1L CSGALNACT1 CSGALNACT2 CSK CSNK1G1 CSNK1G2 CSRP1 CSTB CSTF2 CTAGE9 CTBP1 CTDNEP1 CTDSP1 CTNNA1 CTNND1 CTPS1 CTSF CTSS CTSV CUL2 CUL3 CUL4A CUL4B CUL9 CUX1 CUX2 CXCL1 CXCL10 CXCL5 CYB561 CYB5A CYB5R3 CYBA CYBC1 CYCS CYFIP2 CYLD CYP1B1 CYP27B1 CYP4B1 CYREN CYTIP DAD1 DAGLA DALRD3 DAP DAP3 DARS1 DBNDD1 DCAF15 DCAF4 DCHS1 DCK DCLRE1A DCLRE1B DCN DCP1A DCPS DCTD DCTN1 DCUN1D1 DCX DCXR DDAH2 DDB1 DDX18 DDX23 DDX42 DDX5 DDX54 DECR1 DEF6 DEFB1 DEK DENND4B DENND4C DENR DEPP1 DERA DESI1 DET1 DFFA DGKG DGKI DGKQ DHCR24 DHCR7 DHDDS DHFR DHRS11 DHX32 DHX38 DIP2A DIPK1A DIPK2B DIXDC1 DKC1 DLD DLG3 DLG5 DLK1 DMAC2 DMTN DMXL2 DNAH17 DNAJA3 DNAJB5 DNAJB6 DNAJC12 DNAJC22 DNAJC28 DNAJC8 DNAJC9 DNM1L DNMT3A DNPH1 DOCK5 DOCK9 DOK3 DOLK DPAGT1 DPEP2 DPH2 DPH5 DPM1 DPT DPY19L4 DPYSL2 DPYSL3 DR1 DRC3 DSC1 DSC2 DSTN DSTYK DTL DUS4L DUSP4 DUT DVL1 DXO DYM DYNC1LI2 DYNC2I1 DYNLL1 DYNLRB1 DYNLT1 DYNLT3 DYRK1B DZIP3 E2F1 E2F6 EBNA1BP2 EBP ECD ECH1 ECHDC1 ECHS1 ECPAS ECT2 EDC3 EDEM2 EDN1 EEF1A1 EEF1AKMT3 EFR3B EGFR EGLN1 EGR2 EHD1 EHD4 EHMT1 EIF1 EIF2B1 EIF2B2 EIF2D EIF2S1 EIF2S3 EIF3F EIF3K EIF3L EIF4A3 EIF4B EIF4EBP1 EIF4EBP2 ELAPOR1 ELAVL1 ELAVL2 ELAVL4 ELF2 ELF4 ELK3 ELOVL2 ELOVL6 ELP1 ELP4 ELP5 ELSPBP1 EMC6 EMILIN1 EML3 EML4 EMP3 EMSY ENO1 ENOPH1 ENTPD1 ENTPD7 EPB41L2 EPB41L4B EPHA2 EPHA5 EPHB1 EPRS1 ERAP1 ERBB2 ERBB4 ERBIN ERG28 ERICH1 ERLIN2 ERO1A ERP29 ESD ESM1 ETF1 ETFB ETFDH ETV3 EVPL EXOSC4 EXOSC7 EXOSC9 EXT1 EXT2 EYA3 EZH2 F8 FABP5 FABP7 FADD FADS1 FADS2 FAF2 FAH FAM110B FAM110D FAM114A2 FAM117A FAM13B FAM168A FAM171A1 FAM193A FAM193B FAM20B FAM216A FAM234B FAM32A FAM3A FAM50A FANCI FAR2 FAS FASTKD4 FAT1 FAU FBL FBLN1 FBRS FBXL12 FBXL14 FBXL7 FBXO7 FBXO9 FCGR2B FCGR2C FCHO1 FCMR FEN1 FERMT2 FERRY3 FEZ2 FGD1 FGF5 FGFR3 FGR FHIP2B FHL3 FHOD3 FIBP FIS1 FKBP11 FKBP1A FKBP1B FKBP3 FKBP8 FKBP9 FLCN FLG FLOT1 FLOT2 FLT3LG FLT4 FMO1 FN1 FNBP1 FNBP1L FOLR3 FOSL1 FOXC2 FOXD2 FOXJ3 FOXM1 FOXN2 FOXO3 FOXO4 FPGT FPR1 FPR3 FRAT1 FRMD4A FRMPD1 FRMPD4 FRY FRYL FSTL1 FTL FTO FUBP1 FUS FUT1 FUZ FXN FXR1 FXR2 FXYD3 FYB1 FZD10 FZD3 FZD4 G6PD GAB1 GABARAPL1 GABBR1 GABBR2 GABPB1 GABRB1 GABRE GABRG3 GAL3ST4 GALC GALK1 GALNT1 GALNT12 GALNT7 GATD3 GBX2 GCA GCAT GCC2 GCLM GDAP1 GDAP2 GDE1 GDF15 GDI1 GDI2 GEMIN2 GEMIN4 GFUS GGCT GGCX GGNBP2 GGT5 GID4 GIMAP5 GIPC1 GJA5 GJC1 GLE1 GLI3 GLOD4 GLRB GLRX3 GLS2 GMDS GMFB GMIP GMPPA GNA14 GNAI2 GNAS GNG13 GNL3 GNPDA1 GOLGB1 GOLPH3 GOLT1B GPAA1 GPATCH2L GPC5 GPKOW GPLD1 GPN3 GPNMB GPR157 GPR161 GPR171 GPR183 GPR3 GPR39 GPR85 GPRASP3 GPRC5A GPRC5C GPS1 GPSM2 GPX4 GRAMD1B GRAMD4 GRAP GRB7 GRIA1 GRIA3 GRIK4 GRK4 GRM5 GRPEL1 GRSF1 GRWD1 GSE1 GSR GSS GSTK1 GSTM3 GTF2A2 GTF2H1 GTF2H4 GTF2H5 GTF2IRD1 GTPBP3 GTPBP8 GYS1 H1-2 H2AJ H2AZ2 H2BC21 H3-3B HACD2 HARS2 HAT1 HAUS4 HBP1 HCCS HCFC1 HDAC1 HDAC6 HDHD3 HDHD5 HDLBP HEATR1 HECA HERC1 HERC2 HERC4 HERC5 HEXA HGF HHAT HIF1A HIGD2A HLA-A HLA-DQB2 HLA-E HLCS HMG20A HMG20B HMGCL HMGCS1 HMGN1 HMGN4 HMMR HNRNPA2B1 HNRNPAB HNRNPD HNRNPF HNRNPH1 HNRNPK HNRNPU HNRNPUL1 HOOK2 HOXA10 HOXA2 HOXA3 HOXB2 HOXB7 HOXD11 HP1BP3 HPD HPF1 HRAS HRH3 HS3ST3A1 HSD11B2 HSD17B10 HSD17B11 HSD17B6 HSD17B7 HSD17B8 HSP90AA1 HSP90AB1 HSP90B1 HSPA2 HSPA4 HSPA9 HSPB1 HSPD1 HSPE1 HTATSF1 IARS1 IBTK IER2 IFFO1 IFI6 IFIH1 IFNAR1 IFRD1 IFRD2 IFT27 IFT70A IGF1R IGFBP6 IL10RA IL15 IL1A IL20RA IL22RA1 IL23A IL2RG IL36R IL36RN IL3RA IL6ST IL7 ILK IMMT IMPA2 IMPDH1 INF2 INHBA INHBB INKA2 INPPL1 INSIG1 IPO8 IPO9 IPPK IQGAP2 IQSEC2 IQSEC3 IRF2BP1 IRF8 IST1 ITGA1 ITGA10 ITGAE ITGB2 ITGB3BP ITGB6 ITGB7 ITPKC JADE1 JARID2 JCAD JCHAIN JHY JMJD1C JMJD4 JMJD6 JPH2 JPT1 JUND KALRN KANSL2 KAT5 KAT6B KAT7 KATNB1 KATNIP KAZALD1 KAZN KBTBD11 KCNA1 KCNC1 KCNC4 KCND2 KCNJ4 KCNJ6 KCNJ8 KCNK12 KCNK15 KCNMA1 KCNMB1 KCNMB3 KCTD20 KDELR2 KDM1A KDM2A KDM4D KDM8 KDSR KHDRBS1 KHDRBS2 KIAA0040 KIAA0513 KIAA1549L KIF15 KIF20A KIF21B KIF2C KIF3B KIF4A KIF5B KIFAP3 KIRREL1 KLF7 KLHDC10 KLHL12 KLHL18 KLHL2 KLHL23 KLHL24 KLHL27 KLHL29 KLHL36 KLK1 KLK10 KNL1 KNOP1 KNTC1 KPNA5 KRT10 KRT18 KRT23 KRT37 KRT5 KRT7 KRT75 KTN1 KXD1 L3MBTL1 LACTB2 LAG3 LAGE3 LAMC1 LAMP1 LAMP3 LANCL1 LAPTM4B LARP1 LARP4 LARP7 LASP1 LATS1 LBR LCK LCOR LCP1 LCP2 LDAF1 LDHA LETM1 LFNG LGALS2 LGALS3BP LGALS4 LGALS8 LHFPL6 LHPP LHX2 LIF LIG1 LIG4 LILRA2 LILRB2 LIMD2 LITAF LMNB1 LPAR2 LPAR3 LPGAT1 LRFN3 LRIG2 LRP10 LRP2 LRP4 LRRC17 LRRC20 LRRC41 LRRC47 LRRC49 LRRC59 LSM3 LSM4 LSS LTB4R LTBP1 LTBP3 LY6E LY6G6C LYPD3 LYPLA1 LYRM1 LYRM2 LYRM4 MAD2L1 MAD2L1BP MAEA MAFF MAG MAGED1 MAGEH1 MAGEL2 MAGI2 MAGOH MAGT1 MAK16 MALL MALT1 MAML1 MAMLD1 MAN1A1 MAN2B1 MAN2B2 MANEA MANSC1 MAP2K3 MAP3K6 MAP3K7CL MAP4 MAP4K5 MAP9 MAPK10 MAPK11 MAPK1IP1L MAPK6 MAPK8IP2 MARCKS MARCKSL1 MAST1 MAST3 MATN2 MBOAT7 MC4R MCCC2 MCFD2 MCM3 MCMBP MCOLN3 MCTS1 MDH2 MDN1 MEAK7 MECOM MED1 MED17 MEF2C MEGF6 MEIS2 MELK MEST METAP1 METRN METTL22 METTL2B METTL9 MFAP1 MFAP3 MFF MFSD6 MGA MGAT1 MGAT3 MGST2 MICU2 MILR1 MIS12 MKRN2 MLEC MLF2 MLH3 MLX MMP24 MMP27 MMP9 MNS1 MOB3B MOCS1 MOK MORF4L1 MOSPD3 MPDU1 MPG MPHOSPH6 MPI MPZL1 MRNIP MRPL12 MRPL17 MRPL19 MRPL20 MRPL24 MRPL4 MRPL57 MRPL58 MRPS12 MRPS16 MRPS2 MRPS27 MRPS33 MRPS34 MRPS7 MRTO4 MSH6 MSL1 MSL2 MSMO1 MT1M MTAP MTCH2 MTFR1 MTMR14 MTRR MUC5B MUL1 MVD MVK MVP MX2 MXD3 MXRA5 MYC MYCBP MYCT1 MYH7B MYL4 MYL6B MYO1C MYO1D MYO1F MYO5A MYO6 MZB1 MZT2A N4BP1 N4BP2L1 N4BP3 NACC2 NADK NADSYN1 NAE1 NAGPA NAMPT NAP1L1 NAP1L2 NARF NAT9 NBN NCAPD3 NCAPG NCAPG2 NCBP1 NCDN NCOA1 NCOA4 NCOA6 NCR3 NDFIP1 NDN NDNF NDRG3 NDUFA1 NDUFA10 NDUFA3 NDUFAF1 NDUFB2 NDUFB3 NDUFB5 NDUFB6 NDUFB7 NDUFS1 NDUFS6 NEB NEK2 NELFCD NEMP1 NENF NEU1 NEURL1 NFATC2IP NFIB NFIX NFKBIA NFYC NHEJ1 NHERF1 NHP2 NIBAN1 NINJ1 NIPA2 NIPBL NIPSNAP2 NIPSNAP3B NIT1 NLRP3 NLRX1 NME4 NME7 NMI NNT NOL9 NOLC1 NONO NOP56 NOSIP NOVA2 NOX4 NPDC1 NPIPA1 NPIPB3 NPM3 NPTN NPTX1 NPTX2 NPY NQO1 NR0B2 NR1D2 NR2F2 NR2F6 NR4A3 NR5A2 NR6A1 NRBP1 NRIP1 NRP1 NRTN NRXN2 NRXN3 NSA2 NSD1 NSF NT5C NTRK2 NTSR2 NUBP2 NUCLEOLIN NUDCD3 NUDT1 NUDT13 NUDT18 NUDT9 NUP107 NUP188 NUP214 NUP43 NUP50 NUP54 NUP62 NUP85 NUP88 NUP93 NUP98 NVL NXF1 NXF3 NXN NXPH4 OBSL1 OGFOD1 OGFOD2 OLA1 OLFML2A OLIG2 OR12D2 OR12D3 ORAI3 ORC2 ORMDL2 OS9 OSBPL11 OSBPL2 OSTF1 OXA1L OXLD1 OXSM P2RX1 P2RX5 P3H3 P3H4 PACS1 PAFAH1B3 PAFAH2 PAICS PAIP2B PAK2 PAK4 PALM PALS1 PAM PAPOLG PAQR3 PAQR4 PARD3 PARL PARM1 PARN PARP12 PARP6 PARVA PARVB PBK PC PCBP4 PCCB PCDH17 PCDHB12 PCDHB6 PCDHGC3 PCGF2 PCK1 PCLAF PCM1 PCMT1 PCNA PCNX2 PCOLCE PCOLCE2 PCTP PCYT1A PCYT1B PDCD6IP PDE3A PDE6B PDE7B PDE9A PDGFA PDGFB PDGFRA PDPN PDS5A PDXDC1 PEG3 PES1 PEX14 PEX19 PEX5L PFAS PFKFB1 PFKFB3 PFKP PFN1 PFN2 PGAM1 PGAP4 PGAP6 PGD PGF PGGT1B PGK1 PGLS PGM5 PGP PGRMC1 PHACTR1 PHB1 PHB2 PHC3 PHF21A PHGDH PHIP PHKB PHYH PHYHIP PI4KA PIAS4 PICALM PID1 PIDD1 PIGF PIGG PIGK PIK3C2B PIK3IP1 PIK3R4 PIK3R5 PIN1 PIN4 PIP4K2B PIR PITRM1 PJA1 PKM PLA2G15 PLA2G3 PLA2G4A PLA2R1 PLAAT4 PLCG1 PLCH2 PLCL1 PLD2 PLEK PLEK2 PLEKHA6 PLEKHG3 PLEKHM1 PLEKHO1 PLOD3 PLPP3 PLPPR1 PLS3 PLSCR3 PLXNB3 PMAIP1 PML PMM1 PMPCA PMPCB PMS1 PNMA1 PNMA8A PNN PNO1 PNP POFUT1 POFUT2 POLA2 POLD1 POLDIP2 POLDIP3 POLE POLQ POLR1C POLR2D POLR2F POLR2G POLR2I POLR2L POLR3K PON2 POPDC3 POU2F1 POU2F2 POU3F1 POU3F3 POU6F1 PPA1 PPARA PPAT PPCDC PPDPF PPFIBP1 PPIA PPIB PPIH PPIP5K2 PPM1E PPM1G PPOX PPP1CA PPP1CC PPP1R10 PPP1R12A PPP1R37 PPP1R8 PPP2R2A PPP2R5A PPP2R5B PPP2R5C PPP4R2 PPP6R3 PPRC1 PPT1 PRAF2 PRC1 PRCP PRDM1 PRDM13 PRDM2 PRDM5 PRDX1 PRDX3 PRELP PREP PRF1 PRIM2 PRKACA PRKAG1 PRKAR2A PRKCG PRKCZ PRKD1 PRKDC PRKG1 PRMT1 PRMT5 PRMT7 PROCR PRODH PROSER1 PRPF18 PRPF4 PRPH2 PRR36 PRUNE2 PSD3 PSEN1 PSIP1 PSMA3 PSMA4 PSMA5 PSMA7 PSMB1 PSMB4 PSMB5 PSMB6 PSMB7 PSMB8 PSMC3IP PSMC4 PSMD1 PSMD11 PSMD13 PSMD2 PSMD4 PSMD5 PSME1 PSME2 PSME3 PSME3IP1 PSMG1 PSMG2 PSORS1C2 PSRC1 PSTPIP1 PTBP1 PTCD3 PTCH2 PTGER2 PTGES2 PTK2B PTOV1 PTPA PTPN12 PTPN4 PTPRC PTPRD PTPRE PTPRH PTPRK PTX3 PUF60 PUM1 PUM2 PUS1 PUS3 PUS7 PWP1 PXMP2 PXMP4 PYGL PYGO1 QDPR QPRT R3HCC1 RAB11FIP1 RAB11FIP3 RAB1A RAB32 RAB36 RAB3A RAB3D RAB4B RAB5A RAB6B RAC3 RACGAP1 RACK1 RAD1 RAD23A RAD51C RAD54B RAD9A RAE1 RAI14 RALGDS RAN RANBP1 RANGAP1 RAP1A RAP1B RAP1GAP2 RAP1GDS1 RAPSN RARB RASL12 RASSF8 RB1CC1 RBBP7 RBFOX1 RBM14 RBM23 RBM25 RBM28 RBM3 RBM41 RBM42 RBMS1 RBP1 RCBTB2 RCHY1 RCN1 RCN2 RECQL4 REEP2 REPIN1 RERGL REST RETREG3 RFC1 RFC2 RFC3 RFPL2 RFX3 RFXAP RGCC RGS11 RGS12 RGS14 RGS3 RHBDL1 RHEB RHOB RHOC RHOQ RHOT1 RIC3 RIMS1 RLIG1 RNASEH2A RND1 RNF10 RNF141 RNF167 RNF208 RNF34 RNF38 RNF43 RNH1 RNMT RNPEP RNPS1 RO60 RPA3 RPA4 RPAP2 RPL10 RPL13 RPL13A RPL14 RPL15 RPL18 RPL22 RPL26 RPL26L1 RPL27 RPL28 RPL3 RPL30 RPL32 RPL34 RPL35 RPL35A RPL36 RPL37A RPL38 RPL4 RPL41 RPL6 RPL7A RPLP0 RPLP1 RPLP2 RPN1 RPP40 RPRD1A RPS12 RPS13 RPS14 RPS15A RPS20 RPS23 RPS27 RPS27A RPS27L RPS3A RPS4Y1 RPS6KA1 RPS6KA6 RPS6KB1 RPS6KC1 RPS7 RRAGA RRM1 RRP1 RRP7A RSBN1 RSL1D1 RSL24D1 RTL8C RTN2 RUBCNL RUSC1 RUVBL2 RWDD1 RXRB S100PBP S1PR1 SACS SAMM50 SAR1B SARAF SCAF8 SCAP SCARA3 SCARF1 SCCPDH SCD SCN1B SCN4A SCNM1 SCNN1D SCRN3 SDAD1 SDF4 SDHB SDHC SEC11A SEC13 SEC16A SEC23A SEC24A SEC24D SEC61A1 SEC61G SEL1L SELENOT SEMA4D SENP3 SEPHS1 SERBP1 SERPINA5 SERPINB13 SERPINB2 SERPINB6 SERPINE2 SETD1B SETD4 SETDB1 SF3B2 SFMBT1 SFXN1 SGCB SGTA SH2D3A SH3BGR SH3BP1 SH3PXD2A SHB SHCBP1 SHLD2 SHOC2 SHQ1 SIGLEC7 SIGLEC8 SIGLEC9 SIPA1 SIRT4 SIX1 SKIC8 SKP2 SLBP SLC11A2 SLC14A2 SLC15A2 SLC16A4 SLC16A6 SLC19A2 SLC20A1 SLC22A17 SLC23A2 SLC24A3 SLC25A11 SLC25A13 SLC25A15 SLC25A22 SLC25A24 SLC25A3 SLC25A32 SLC25A37 SLC25A44 SLC25A5 SLC26A2 SLC26A4 SLC27A6 SLC2A10 SLC2A6 SLC31A1 SLC35A2 SLC35A5 SLC35B1 SLC35F6 SLC35H1 SLC38A7 SLC39A1 SLC39A8 SLC3A2 SLC43A3 SLC44A4 SLC52A2 SLC5A1 SLC6A12 SLC6A8 SLC75A1 SLC7A1 SLC7A4 SLC8A1 SLC8A2 SLC9A2 SLC9A5 SLC9D1 SLCO4A1 SLFN12 SLIRP SLIT3 SLK SLTM SMAD2 SMARCC1 SMARCD2 SMARCE1 SMC2 SMC4 SMNDC1 SMOX SNAPC5 SNRK SNRPA SNRPA1 SNRPB SNRPC SNRPD1 SNRPD3 SNRPF SNRPN SNTB2 SNX11 SNX16 SNX17 SNX19 SNX6 SOCS5 SORBS3 SOS2 SOX13 SP4 SPAG1 SPAG5 SPG11 SPI1 SPOCK3 SPON2 SPOP SPR SPRR1A SPRY1 SPRYD7 SPSB3 SPTBN5 SRBD1 SREBF1 SRGAP3 SRM SRP54 SRP72 SRPX2 SRRM1 SRSF1 SRSF3 SRSF7 SSR1 SSR2 SSR3 SSRP1 ST18 ST6GAL1 ST7 STAB1 STAT4 STAU2 STC1 STEAP1 STIL STIM1 STK24 STK39 STK4 STOML1 STRAP STS STUB1 STX10 STX16 STX1A STX4 STXBP3 STYXL1 SUCLG2 SUN2 SUPT4H1 SUPT6H SUV39H2 SYDE1 SYMPK SYN1 SYNGR2 SYP SYPL1 SYT13 SYT5 SZRD1 SZT2 TAB2 TACC1 TACC3 TACO1 TACSTD2 TADA3 TAF1A TAF1C TAF5L TAF6 TAF7 TAF9 TAGLN2 TAGLN3 TAOK2 TAP1 TARS1 TASP1 TATDN2 TAX1BP3 TBC1D16 TBC1D4 TBK1 TBL1X TBL2 TBPL1 TBR1 TBX19 TBX5 TBX6 TBXA2R TCAF1 TCERG1 TCF7L1 TCP1 TDRKH TECR TEF TEFM TEK TEKT2 TELO2 TENT4A TEP1 TES TESC TEX264 TFAM TFAP2A TFB2M TFCP2L1 TFDP2 TFF3 TFIP11 TFPI TFPI2 TFR2 TFRC TGFBI TGM3 TGOLN2 THOC2 THUMPD2 TIA1 TIAL1 TIMELESS TIMM13 TIMM23 TIMM9 TIMP1 TIMP4 TINF2 TIPIN TIPRL TJAP1 TKT TLCD3A TLE1 TLN2 TLR1 TLR3 TM4SF5 TMBIM4 TMC5 TMCC1 TMCO1 TMCO6 TMED10 TMED2 TMED3 TMEM109 TMEM11 TMEM131L TMEM140 TMEM147 TMEM151B TMEM187 TMEM204 TMEM222 TMEM231 TMEM258 TMEM267 TMEM40 TMEM50A TMEM97 TMEM9B TMPO TMX2 TNFAIP8 TNFRSF11A TNFRSF1A TNFRSF21 TNFSF15 TNFSF8 TNIP1 TNK1 TNN TNNI3K TNNT1 TNPO2 TNS4 TOMM20 TOMM22 TOMM70 TOP2A TP53I11 TP63 TP73 TPBG TPCN1 TPD52L1 TPGS2 TPT1 TPX2 TRA2B TRABD TRAF5 TRAFD1 TRAM2 TRAP1 TRAPPC11 TRAPPC2 TRAPPC3 TRAPPC4 TRIAP1 TRIM15 TRIM31 TRIM45 TRIM46 TRIM68 TRIP10 TRIT1 TRMO TRMT112 TRPC6 TRPM1 TRPM2 TRPV2 TRRAP TSC22D1 TSC22D3 TSHZ2 TSKS TSLIG3A TSPAN14 TSPAN2 TSPAN4 TSSC4 TTC1 TTC13 TTC19 TTC9 TTI1 TTLL7 TTN TTYH1 TUBA1A TUBB3 TUBB4B TUBB6 TUBD1 TUT1 TVP23B TWF2 TWSG1 TXLNA TXLNG TXNDC9 TXNL4A TYMS TYRO3 UAP1 UBA5 UBA52 UBAP1 UBAP2 UBE2A UBE2C UBE2D2 UBE2I UBE2M UBE2S UBE2V2 UBE2Z UBE3C UBE4B UBIAD1 UBL4A UBN1 UBP1 UBR2 UBR7 UCK2 UCN UCP3 UEVLD UFD1 UFSP2 UGDH ULBP2 ULK1 UMPS UNC13A UNC13B UNG UNKL UPF3A UPP1 UQCC1 UQCR10 URM1 USE1 USH1C USP1 USP10 USP19 USP22 USP27X USP39 USP49 USP6NL USP7 USP8 UTP14A UTP18 UTP3 UXT VAPA VAT1 VAV2 VBP1 VCPKMT VDAC1 VDR VEGFB VEZF1 VIPAS39 VIPR2 VNN1 VOPP1 VPS13D VPS26A VPS33B VPS35L VPS45 VPS4A VPS4B VPS72 VRK1 VSIG4 VTI1B VWA1 WAS WASHC4 WASHC5 WDR12 WDR18 WDR3 WDR33 WDR43 WDR77 WNT11 WNT4 WRN XCL1 XPO1 XPO4 XPO6 XPOT XRCC1 XRCC5 XRCC6 XYLT2 YBX3 YEATS2 YIPF4 YLPM1 YRDC YTHDC1 YTHDF2 YTHDF3 YY1AP1 ZBTB22 ZBTB25 ZC3H13 ZC3H4 ZCCHC8 ZCWPW1 ZFHX2 ZFP69B ZFPM2 ZFR2 ZKSCAN4 ZMAT5 ZMIZ2 ZMYND11 ZNF133 ZNF135 ZNF136 ZNF146 ZNF211 ZNF219 ZNF224 ZNF234 ZNF235 ZNF239 ZNF250 ZNF253 ZNF254 ZNF280B ZNF34 ZNF343 ZNF350 ZNF395 ZNF415 ZNF423 ZNF442 ZNF444 ZNF460 ZNF500 ZNF506 ZNF510 ZNF551 ZNF586 ZNF638 ZNF646 ZNF652 ZNF667 ZNF711 ZNF74 ZNF75D ZNF76 ZNF764 ZNF783 ZNF821 ZNHIT1 ZNHIT3 ZSCAN12 ZSCAN9 ZWILCH ZXDC ZZZ3
